Paper: PMC9652467
Gene lists read by software from the paper's tables and supplementary files (Rummagene). Names were converted to human gene symbols, whatever the organism studied; row order is not kept.

Column: 41467_2022_34515_MOESM7_ESM.xlsx-Spleen_upstreamRegulators-Upstream_Regulators
Caption: first discernable in our cohort of animals (Fig. 2g–j; Supplementary Fig. 3; Supplementary Data 3–**5**)  Supplementary Data 5
Genes (1221): NFIX, CHMP4B, UPP1, SOX2, CSF3, BNIP3L, HDAC2, SPIB, GNE, CAPN3, EIF2S1, SSBP2, GP9, HMGA1, F2, CEBPG, S100A8, CIDEC, STAT6, IL25, CCNC, APCS, GMNN, TRPS1, TAC1, HNRNPK, SMPD1, NFE2, OSM, BSG, PTGDR2, FFAR3, IL1B, FZD9, IFI16, PPRC1, TNFSF12, FLNA, IL31, TAF1, SYT11, ALDH1A3, LPL, CDCA4, SOX3, DCAF1, SV2A, ZBED6, APOE, PRL, RIPPLY3, B4GALT6, C3, NUMBL, FGF1, IRF3, CCNE1, UHMK1, IKBKG, H1-6, TNK1, RYBP, STAT5A, PBRM1, AKR1B1, AKAP10, ZNF148, ALX3, SOST, AIMP1, BDKRB2, RARA, CDK19, UXT, ELF1, SMARCA4, CEBPB, FGFR3, EFEMP2, LY6K, APOL1, HDAC10, ANXA7, UCHL5, TRAF2, TICAM1, MXD4, KDM1A, ENPP2, STS, PLA2G6, LTA, RPA1, BSCL2, MYCN, APP, FH, MKI67, CDC20, IL32, RPS6KA1, IGF2, PTPN6, KDM4C, UFD1, PBX3, RAF1, FABP5, SMPD3, SMARCA2, CIB1, EIF2AK2, MYOCD, EGR2, ZAP70, ACACB, GRIP1, TEK, OBP2B, GP1BA, IFNA4, TCF7, SMAD6, RNASEH2B, PTTG1, RUVBL2, VPS4B, PTPN11, NPC1L1, BRD1, ELAVL1, AIP, PRKCD, OPN3, TLR4, MMP7, MRTFB, PLAGL1, IRF1, PTH, LCN2, POLA2, UCP1, AIM2, RXRA, SART1, INHBA, DGAT1, NFE2L3, DNASE2, ZBTB48, CACNA1S, ZNF184, ALDH1A2, EIF3E, ARNT, TFEC, INS, E2F8, FBXO44, DPP4, VHL, RUNX1, IL13, CHUK, SYK, MAP2K5, IL1A, ADAMTS5, GSTZ1, NOTCH1, PPIG, ATF3, MUC16, TONSL, IKZF2, PSMB11, MMP1, KITLG, CLEC11A, PPP2R2D, HHEX, MECOM, ABCA1, HSPB1, TP53, IL3, GP1BB, PPP2R2A, ADAMTS12, KDM3A, MPL, RRM2, ETV7, SCIN, TENM1, TAF5, C5, IL21R, PRKAR2B, LITAF, ACTL6A, CDK5R1, MYD88, PLA2G2D, NUPR1, HRH3, NSUN6, MITF, IRAK4, ELMO1, IL2, TBXT, UPK3A, LGR5, S100A4, EZH2, B4GALNT2, TNFRSF1A, WT1, LBH, FZR1, MYCT1, INSIG1, RPL23A, PDCD1, NUDT21, VDR, RXRB, CFP, UHRF2, ACOX1, VASP, ADORA3, SMARCE1, FOS, MXI1, TFR2, TAF4, CREBBP, MYB, CKS1B, GAPDH, XRCC5, HLF, NR1H3, PRG2, GADD45G, SMARCC1, GAS6, ATF4, BMPR1B, KLF3, EP400, CLU, TFF2, IGFBP7, TUSC2, VPS33B, PHLPP1, RGS10, IFNL3, LTB4R2, SNAI1, VPS35, SLC27A1, SHH, STAT5B, ASXL2, EWSR1, IL7, PLAU, LRAT, EFNB1, CDKN2A, C5AR1, TNFSF13, GSK3B, BCL2, REL, CYLD, NFATC1, NSF, KDM5B, FAM168A, IL17A, ALDH3A2, IFNL1, IBSP, KMT2E, GATA6, CSF1, EPHA4, NPC2, AXL, LY75, NKX3-1, TRADD, IL5, SPHK1, BRD4, NDUFA13, FOXO3, CLDN2, TNFSF11, BTNL2, EIF4B, COX4I1, HRH1, OTX2, CDK3, HGF, NOX3, IFNA2, RNASE1, CRKL, TEAD1, TFAP4, TRIM28, CD38, TRRAP, GHRHR, AHR, SLAMF9, HOXC8, TGFB3, PDK2, RELB, RORA, CDC27, POU2F1, TBK1, TNFRSF12A, NAGLU, IGFBP3, IL10, PRDM16, MBD1, CEBPA, PRKN, NCSTN, PDX1, MKNK2, RNF126, SCARB1, RASSF1, MSC, BRCA1, NPS, MAPK9, ABCG2, NDUFS1, LLGL2, TNFRSF25, CKS2, MAP3K8, TCF12, LGALS8, SLC9A3, RHAG, CBX4, FCGR2A, TNFRSF13C, RC3H1, CDX2, IL17RA, TNFRSF1B, TAL1, STAT3, CDC42, MAPKAPK2, S100A9, BAX, SNCA, IRS1, HNF4A, CMKLR1, GNL2, POLDIP3, ARHGAP21, LIN9, CHTOP, METTL8, ICAM3, IL11, ENC1, SOX1, RARRES2, NR2F2, FEV, SPTBN4, PRPF4, PFKFB3, TGFA, GPBP1, PINK1, SMAD5, GSR, MMP14, CYSLTR2, RBX1, GSTA4, MAP3K14, COMMD1, TNFAIP2, CFTR, AIF1, EGR1, ZNF423, ZXDC, DDX6, DAG1, DPP3, EGF, IL33, SRSF3, IDE, ETS1, UBN1, RPS9, TREM1, CA4, NTRK2, MLIP, SOCS7, TSSK3, NFKB2, PBX2, SATB1, IFNG, EPO, ZBTB17, HOXC6, CX3CL1, ZNF106, EOMES, ACKR2, DLX4, EVA1C, PRR13, STAT4, ZYG11B, SLC3A1, HDAC11, CERK, KLF4, LIN28B, URI1, ERCC3, CEBPD, PPARD, CD40, FN1, FANCC, ERVW-1, E2F6, PTPRJ, RBL2, TGFBR2, TFCP2, SP110, CLEC1B, MEF2A, ALX4, RBL1, AREG, MAFF, DNAJB1, ZNF281, CUL1, ZBTB7B, CYP1A2, KAT5, GPS2, KAT7, PRKRA, CLCN5, ITGB1, ERCC4, BTG2, NPC1, RORC, KCNA3, CD177, SETDB1, HIF1A, NFE2L2, CNOT7, ROCK2, LRP5, CSF2, SPARC, NFIB, PIK3R1, GYPA, CTSO, TLR2, CD22, RNASEH2A, ERBB2, WWTR1, STAU1, HSPA5, CACNA1D, BCL2L11, ERBB3, NBEAL2, PRKCI, NFYC, PAF1, ZNF521, PRKAG3, GLI1, LIMA1, VCAM1, AGPAT2, ZYG11A, LOXL1, SATB2, TP63, HMGN5, TAF10, TARBP2, IL19, PTK2B, HAND1, S1PR2, TGFBR1, ADRA2B, MRTFA, ISL2, FAM3B, ATAD3A, ZBTB16, CD24, PPARA, CBX5, MAD1L1, ROR1, ATN1, GON4L, SRPK2, AMD1, TNR, HR, STUB1, ALDH2, CDK2, CXCL9, UBA7, FXYD5, SHOX, HDAC4, ZNF140, HOOK3, SPI1, ADCYAP1, CREM, MAFK, TCF7L2, TRNAU1AP, TFDP1, AR, ERBB4, KMT2D, LGALS3, LDB1, UBD, TERT, NGFR, ABCB4, NPHS1, ACSBG1, EIF3F, TREX1, PAX8, JAK2, NRG4, NOX1, ADIPOR2, SKP1, EHF, PAK2, PGR, EIF4EBP2, RNF17, ANLN, TFRC, CSF3R, TRIB2, OTX1, CSGALNACT1, PBK, CXCL13, DRP2, CALCA, GRID2, NUMB, SRSF10, FAIM2, VIPAS39, FOXM1, OAZ1, MAP2K1, ABCB6, PCYT1A, CITED2, TEAD2, ADAM12, MEF2D, HIPK2, KLK4, CRADD, CD44, PLA2G2E, IKZF3, TCF4, CDKN1B, DMD, RNASE2, NUBP1, FOXQ1, MRAP2, FLT3LG, EGFR, KEAP1, SOCS1, IL4, GABPB2, GLDN, CD4, DCTN4, GCG, G6PD, PPARG, IGF1, LDLR, KLF5, PML, PLK1, TET2, PELP1, SMO, IFNB1, RUNX3, IL2RB, INHA, PGF, IL15, CLEC4G, NFYB, CDK14, RC3H2, RHO, CCND3, MTPN, TLR3, MARK2, PIK3R2, SRD5A2, TLX1, CD28, ID2, ERCC1, ATP7A, E2F7, NRF1, ING1, SAMSN1, KLHL5, SLC9A9, CREB5, GPAT3, APBB2, ASXL1, ZFP36, PCM1, VEGFA, TF, ID1, KIF26B, SLCO1C1, PTGER4, SSBP3, CREB1, TFAP2A, UPK2, NRIP1, RB1, IL12B, KDELR2, CDK9, BCL11B, ADA, TXNRD1, SP6, NTHL1, MUC1, SP1, NOS2, SOX4, GATA2, CASR, SMOC2, GRP, AICDA, NEU1, MYOD1, EP300, GFPT1, IKBKB, PDE5A, STAT2, ETV5, CUX2, IL2RG, EFNB2, ATF2, CDC23, GSDMB, SOD2, ID3, BRD2, MED1, CTNNB1, CITED1, CISH, KCNK9, HSD17B4, ESR2, CBFB, FAS, TLX3, CHFR, ERG, APBB3, C3AR1, VTN, CIP2A, CACNB3, PTPN1, E2F4, CLEC12A, PAX5, ARRB1, CDKN2C, TCF3, GPR34, PDLIM2, IFNLR1, TEAD3, ABCB7, F3, PAM, NOTCH3, CLEC7A, CHEK1, IL21, GNA12, CPEB4, SKP2, POU3F2, BATF2, AIMP2, NRBP2, UCHL1, TRIM33, POU2F2, DYRK1B, PTPN3, LRRC8C, NCKAP1L, YAP1, F5, HSD11B1, SOCS2, AURKB, IFNAR1, MARCHF2, TNFRSF8, BTK, TOB1, TGFB1I1, NOC3L, HOXA10, ELF4, ASAH1, NPLOC4, HIRA, NAE1, CAMKK1, IL1RN, RNF11, DMAP1, NR3C2, HCAR2, ZFPM1, BANF1, CEBPE, FOXO4, E2F2, ATM, PRDX2, PARP14, PTGER2, TBX2, TWIST1, POU5F1, RIGI, TNF, IL10RA, GSE1, ZIC5, AKT1, PALS1, PHF10, HNF1B, STIM2, LYN, COLQ, NELFA, NR1I2, FTH1, FGF21, NLRP3, CCN5, TRIM24, CD40LG, TSLP, GFI1B, NRAS, CHL1, MAP3K20, NEURL1, NKX2-3, HRAS, HELLS, MCPH1, TCL1A, FHL2, RHOJ, MECP2, NFKBIA, DIO3, HDAC1, APOC1, TFAP2C, SUV39H1, HYAL1, NRCAM, NONO, AGPAT1, NMU, NKX2-1, TLR7, KIT, GALNT4, SFPQ, ATXN3, PTEN, ANK1, VCAN, MAP4K1, ESR1, POU2AF1, TG, HPX, RABL6, DNMT3A, FOXP3, PF4, BMP6, PIAS1, MAT1A, DUSP1, PPIF, NIPBL, RNF138, CTLA4, CTR9, MSR1, SRF, SMARCD3, EIF2AK4, FASN, TGM2, KLF1, HOXA3, TLR9, DTD1, TBX21, AOC3, PKD1, RPS15, TIFA, DOCK8, PNPT1, IRAK1BP1, RBM15, ACSS2, PTGS2, RBBP7, NCOA3, LMO2, BIRC2, EPAS1, ALDH1A1, ANXA1, EPOR, ATG7, PROC, SCRIB, ZNF217, JUN, VTCN1, OLR1, IGK, NFYA, F10, HOXB4, GNA15, PTK2, PLG, CCND1, LCK, PPP2CB, TBX1, GATA1, RPS6KB1, SLC4A1, LYL1, PIBF1, MAVS, ARF6, TEAD4, IL7R, ITIH1, MBD2, HNRNPD, CYP19A1, TGFB1, EBF1, CHRM1, MEP1B, SPTBN2, ATP2A2, TIMP1, ITCH, ELF2, HIPK1, CTSG, FYB1, CNR1, KDM6B, TDRD9, GTF2B, LIPG, CGAS, CDK11A, CPEB3, INSR, ZC3H14, IL6, CBFA2T3, HPS1, CST5, PFKFB4, EGR3, EDN1, PROX1, TMEM139, HMOX1, C1QL4, SHC1, LMAN1, SPINT1, MBD3, ARL16, KLF13, AGT, NFKB1, THRB, CD14, SIRT1, NSD2, AKT2, GAB1, NR3C1, TP53RK, RETSAT, HHIP, SRA1, ROCK1, IRF5, EN1, DDC, KAT6A, ITK, CR1L, MAPK1, YBX1, PNPLA8, PARP9, NELFCD, AGA, ADAMTS13, TASP1, APEX1, RETNLB, CRP, USP15, HSD17B10, GABPA, SVIL, FREM2, IGFALS, DLL4, DDIT3, PRMT1, CCL2, PROCR, CD2, NFATC2, GATA4, COL1A1, WNT1, SMC3, IRF8, FOXP1, NOD2, BHLHE40, CSF2RB, PNKD, NELFE, HDAC5, RPL10, UBE2K, BRD8, F2R, SLN, RRP1B, E2F3, BCL6, COL18A1, DPY30, NRXN1, PAX7, COMP, CXCL8, VIPR1, COMMD3-BMI1, PDPK1, RANBP10, PRIMA1, FGF2, ADRA1A, BIRC5, RRM1, ZSCAN21, PIM3, MEDAG, HOXA7, SOX10, IRF9, EGFL6, NOTCH2, CD3E, VSX2, PLCG1, H2AZ1, ITGA4, SLC27A4, MOS, FPR2, GJA1, GABPB1, CHMP2B, GATA3, KMT2A, CDKN1A, ADRA1D, HCFC1, MED13, CACNB2, PRF1, CYP1A1, PRDM5, SASH1, FLI1, CSF2RA, SAA1, TNFSF13B, STING1, PRKAA2, PRCP, PRKCA, NOSTRIN, LAMA2, CSE1L, CUX1, MNAT1, GFI1, MEIS1, IRF6, IGFBP2, LMNA, PPARGC1A, ELOVL5, ATIC, PRDM1, CCNA2, PLP1, SETD2, TWSG1, IRF4, ATG12, CDC73, KLF2, HSPA6, RPSA, PVALB, WNT3A, FOXO1, SV2C, ACSL4, CLEC10A, PRKCE, MEOX2, LTF, MEF2C, DNAJA2, HOXD3, SOX11, TNFSF10, SGCB, GNLY, E2F1, SMARCB1, MYC, VWF, HNRNPF, PPP1R3A, NRG1, SP3, KRAS, THPO, CARD9, MRC1, PIK3CA, EHHADH, S100A6, USP22, NR1I3, FBN1, PECAM1, MBTD1, PAX3, TGFB2, IFIH1, PPP4C, SMAD7, HINFP, RASSF10, BCL2L1, HDAC3, ACKR1, DYRK1A, JMJD1C, DUSP11, STX4, DNER, KLF6, IRF7, YY1, IKZF1, STIM1, PARVA, SRSF1, FA2H, ZNF433, TYROBP, CSF1R, PPP2R5C, MAFG, MYBL2, HAS1, PDIA4, KRIT1, CYP7B1, UPF2, CDCA7L, LGR4, PA2G4, OGA, ITGB3, CYP1B1, NCAM1, CTBP1, LIPE, VCP, ZEB2, RBPJ, PLAAT4, DYSF, STAT1, PNRC1, PRKAA1, NFE2L1, BACH2, CLOCK, NEO1, TP73, GNAQ, ZNF366, MEN1, CDK4, GHR, HOXA9, CACNA1A, NPM1, CCNB1

Column: 41467_2022_34515_MOESM7_ESM.xlsx-Brain_upstreamRegulators-Upstream_Regulators
Caption: first discernable in our cohort of animals (Fig. 2g–j; Supplementary Fig. 3; Supplementary Data 3–**5**)  Supplementary Data 5
Genes (1226): HRAS, TAX1BP3, CLOCK, CEBPA, RACK1, PRLR, NPC1L1, UBQLN1, HSD11B1, TIMP3, CHRM3, PRDM4, ILF3, KCNN4, CCAR1, KCNIP2, DRD3, TRH, PTGFR, OXTR, SNAI1, PELP1, EP300, CSK, STEAP3, ICAM1, ENTPD5, PAF1, SOX17, GNAS, NR3C2, MAP3K3, HDAC3, MBP, SYVN1, TCF7L2, PTGES, ID1, SLC25A13, SFTPD, CTCF, STING1, ZYX, KCNE3, RAP1GAP, WNT3A, ERBB4, ADRA1A, BCL2, IRF3, VCAN, SMAD3, LHX3, FOXM1, CREM, EPCAM, PIK3C3, EPO, HNRNPA2B1, EDNRA, SP3, IL20, GPNMB, CCR6, KLK4, CD24, BRD7, FBXO32, SSB, RIGI, BRD2, CBFA2T3, INSIG1, MYH10, CDK2, NOS2, FPR2, SMARCA4, TBL1XR1, CTSD, CUX1, ADRB3, CD160, TNFSF10, PTPN23, PLAT, TERT, EPGN, IL1R1, CCR4, PTEN, DAZ2, TXN, BMI1, FGFR4, ESR2, NSD2, BMP2, MTNR1B, TRPV1, ANLN, NRG1, RASA1, CTF1, FZD9, PTK2, COL18A1, TNFSF9, KRAS, PSMB9, NMB, MYOCD, CXCL10, HDC, RBM5, GHRHR, NR5A2, DPF2, SCARB1, ANKS1A, NMU, NR1H2, TET1, OXT, FGFR1, MYC, TREM1, RCAN1, BLM, IQUB, ELN, IL16, GPR17, CDKN1A, FGF14, POU2F1, KIFAP3, SERPINH1, CSF2RB, CRABP2, AXIN1, GNRHR, ATF3, PTH, ZNF467, GFI1, CAV1, IFITM1, FGF7, FLT3LG, UCP1, APLN, PRLH, CBL, YBX1, OPRK1, PTPN11, MED1, AIMP2, CASR, FGF21, F2RL3, GFRA1, TAF6, SPTBN1, TP73, IL4, PTPN6, LRBA, TFAP4, ERBB3, PTPN14, C3, EIF2S1, ZFHX3, KCNJ2, IGF2, AR, CALCR, LRP8, PPP3CB, NRTN, SP1, TBPL1, ZUP1, HDAC4, SH2B2, MRPS18B, CTNND1, ADORA3, PDYN, HTT, EBI3, IRS2, DYNLL1, THRA, OPRM1, ATM, BCL11A, FZD8, PTCH1, LBP, RPS6KA5, TAC1, GTF2I, SLC39A8, GLIPR2, LOXL2, DUOXA1, NANOG, RANBP9, RXRA, FBXO25, RBPJ, RXRB, FOXP3, AGTR2, SCN7A, C1QL1, TICAM1, DNMT3A, ACSL1, PTGES3, HOXA10, LEPR, USF2, MAPK8, CYP2E1, ITGB1, SMARCA1, IGF1R, RPS6KA4, RAMP3, PRKAA1, DAB2IP, NFATC2, NTF3, GPLD1, DNMT3B, MAFB, AGR2, VHL, MMP9, ARHGEF17, IL5, TRPC5, HNF4A, RC3H1, CNOT7, MPL, KIDINS220, ATG5, CARD9, CCR1, PDGFRA, SCGB3A2, IGF2BP1, JAM2, CGAS, FHL2, DAB2, ST8SIA1, IRF7, MAPT, GPS2, DICER1, CD40, ZFP36, SBDS, PLK1, GCLM, RCE1, CLEC11A, STAT6, C1QA, CLDN7, OSM, CRTC3, H1-1, ACKR3, EEF1A2, ARNT, PHF8, MAP2K4, TLR3, JAK2, CDKN2A, NTS, CD44, RAD21, ITGA5, PTPRJ, TAP1, MEF2C, ZNF281, GTF2IRD1, CALCA, CTDSP1, TGFA, ADGRF5, LSS, NCOA6, SELE, NRG2, ACAT2, PARK7, MUC4, PDLIM1, AGO2, ADCYAP1, RUNX3, CTSS, ELK3, VGF, FGF1, SP100, GSK3B, LIPA, APOA2, BMP7, PLAU, PROK2, OMG, USP22, AKAP13, HTR4, SPDEF, RASGRF1, UTS2, CNR1, IRAK4, ADM2, PPY, IKZF2, RLN2, PRKAG3, TRIM41, HMOX1, H4C3, IKZF1, PIAS1, KLB, CCL2, S100P, ELK1, MICU1, B3GALT1, MGAT5, PTK2B, ECM1, GNA15, ARID1B, HMGN1, CST5, AMH, RPL13A, ADORA2A, IL15, IFNG, FOXO3, WASF1, ZBED2, GALP, AGER, MAPKAP1, MTNR1A, STAT5B, AREG, TRIM24, NCK1, ALOX15, EPAS1, CHD5, RELA, FOXO4, SMAD4, C5, ARHGDIA, BLACAT1, NFKBIA, BAX, ISG15, TBK1, CSF2RA, ZMPSTE24, KDM4B, PDE6B, HTATIP2, PAX5, RPE65, EIF2AK2, EFEMP1, NRAS, HOMER2, TBX5, PODXL, DGCR8, CX3CL1, RETN, RB1, GFAP, SUB1, VPS33B, SFTPA1, KDM1A, PENK, ZNF350, IL13, PLIN1, CEBPB, TWIST1, ANXA1, ACKR2, THPO, CDH11, RPS6KA3, LTBP1, IL2RB, TNFRSF11A, CSNK2A1, MYCN, RRP1B, DDX5, CCL5, BDNF, PAK2, NR5A1, PKNOX2, SPRED2, ADM, ILF2, RNF17, SMAD1, IDO1, KISS1, SRC, MFN2, HCRT, IL33, ADAR, IKBKB, SLC1A2, SOCS3, MEFV, AGTR1, YY1, PLG, TRAIP, VDR, ITGA9, MARCHF6, CD2, NGFR, FUT8, ATF2, PAPPA, NTRK2, STAT5A, RHOA, AEBP1, DDX4, REL, ZEB1, PLA2G4A, ITGAV, FICD, LEP, TACR1, ADCY1, TREX1, PLCG1, PTPRCAP, PTPN22, PML, RARA, KLF3, FBXO42, PDK1, GRK2, GATA4, ACKR1, SVIL, ZNF282, LASP1, LILRB1, RTKN, TOR2A, RFXANK, L2HGDH, LTBR, FEV, INS, SMARCE1, SENP7, CTLA4, ULBP1, LPCAT3, UGDH, IL27, MEMO1, S1PR3, FES, CCK, FOSB, SOD1, NFAT5, VAV3, SIM2, GLI1, GCNT1, PHLPP2, OTX2, TNFAIP6, MTPN, PIAS2, POU4F3, RABL6, BRCA1, LPL, LDLR, ATP1A2, MEIS1, RAB7B, ODC1, GRM5, FRMD6, MSTN, ERBB2, TGFB2, MAPK10, ACTN4, GHRH, ATN1, VIP, IFNA2, VIPAS39, FASLG, RAF1, NPY1R, MYD88, GABPB1, MAD2L2, RUNX2, GBP1, DLG4, MEF2D, PADI4, CTSG, DYRK1B, ZBP1, F7, IGF2R, DKK3, SRF, ACOX1, IL11RA, GIP, AKT2, PROKR1, SLC29A1, ADRA1B, MYOD1, MAVS, CREB1, NDRG1, NUCB2, KDM2B, IFNL1, TFF3, MAP2K5, DDIT3, NAGLU, CDC42, GATA1, GADD45A, LIF, RNASEH2A, ARAF, MAPK14, EGFR, TLR2, RING1, ADRA1D, KIT, CD244, ADAM12, ERAP1, UBE2V1, PTHLH, MAP3K1, GRP, TET2, FOS, FOXL2, CXCL12, CYP8B1, ID2, TP53, GAS2L3, IKBKG, IFNL4, S100B, WNT1, NR6A1, TAPBP, PAX8, CD200, CEBPD, WT1, PTGS2, ADCYAP1R1, SOX11, RBBP5, CALCB, CSHL1, AHR, NSUN6, IKBKE, ATF4, GNA14, CCL3, NBEAL2, PCSK9, B4GALT6, INTS11, WWP2, SATB1, ELANE, DBH, THY1, SAFB, UCN2, TNFRSF8, OPA1, TCF7, SOX2, MRTFB, CTBP1, PRDM1, TRIM58, SPZ1, ZNF106, HNRNPD, NPC1, B4GALNT2, CRY2, HIVEP2, CSF3R, SCD, UTS2R, CRH, PLN, RARB, UBE2Q1, HDAC11, TBP, WWC1, ITK, TLR7, RELN, STX12, DACH1, PAX7, HSF4, RAB1A, OSTM1, PRKACA, MDM4, MC4R, SIM1, APAF1, RUNX1, DMD, DDX17, AVP, BCL3, BNIP3L, HDAC1, NOS1, IL13RA2, TNC, GNAO1, ARHGEF28, ID4, LIPE, SUMO3, MSX1, TFRC, FGF2, CYSLTR1, ZNF652, FSHR, GABPA, BID, GAL, MST1R, AIRE, MED28, ADIPOQ, RPS4Y1, KLF2, KDM5B, LRP1B, TNF, SGPL1, MKNK1, GPRC6A, GDF11, H1-6, CAMK2A, RNF181, SHC1, AQP11, IL3, PTPRR, SERPINE1, RHO, SH3BP2, DIO3, SST, BRD4, SFN, PPARA, SLC30A10, RAC1, HRG, HNRNPL, GH1, CD40LG, LYL1, CAMK4, DAB1, NCOR2, DRD1, CSF1R, STAR, CSF1, PDGFA, MEF2A, INSR, NKX2-5, PRKG2, EXOSC10, IL21, FCGR1A, IL1A, STAT1, GNMT, MDK, PARP1, UBA7, ATF6, ADRB1, SSTR2, ELAVL1, MIF, MACROH2A1, STARD4, NDUFAF3, IL2RA, ETV5, GPI, ACAT1, SGK1, APP, RLIM, NKX2-3, DNASE2, CST3, PRKCD, ABL1, NR1D1, E2F1, RNASEH2B, GABRG2, GNRH1, PBX2, VEGFD, NFKB1, LAMC1, IL6, ITGB6, CHRM1, GFRA2, TRPV4, ST6GALNAC1, ACER3, HP, FGF10, SAV1, MRAS, GPR34, CCND1, NPY, FHIT, SYK, EPHB1, FOXO1, RAC2, HEPH, MYF6, RHOH, AIP, LMNB1, MTUS1, NEDD9, YY2, PRKCE, IRS1, PTX3, GPC1, APOA4, AKT1, MITF, IAPP, TGFB1I1, ITPR1, NCOA1, NME1, RAB5B, LRP6, SMAD7, EGR1, REN, ZNF148, XDH, RAB7A, EDN1, GLI2, ZNF202, IRGM, IL11, LIMA1, APEX1, ITCH, PKD1, ITGB3, TBL1X, IFNB1, VAV1, PADI2, SP2, PLAG1, POMC, ACVR1C, SRGN, FUT4, CSF3, GNRH2, CIP2A, LGALS8, PDX1, MAPK6, HGF, NDUFA13, FOSL1, YAP1, ELK4, TIAM2, CARM1, NR3C1, PAK1, CCR5, FER, BMX, NFIL3, RASSF1, ARHGEF1, AGT, FAF1, ETS2, GPHA2, IPMK, SOX7, SPP1, BSG, MTF1, SOCS1, EDN3, IL17A, TRIM54, MMP2, MAP3K21, RGS2, KNG1, TP53BP2, TCL1A, NTF4, MAP2K1, KLF17, TNFSF11, GAST, CRY1, MAPK11, C1QTNF6, KISS1R, GATA3, FANCC, IL10, PIK3R1, HNRNPLL, PGR, PSMD4, GLP1R, H1-2, PRL, P2RY1, EWSR1, CANX, CDK19, PTP4A1, ACP1, PTPRS, GPR119, TENM1, PTGDR, PER3, AFP, JAK1, XPA, NFKB2, NRXN1, GAB2, BAG1, IDH2, GNA13, EIF4G1, RETNLB, CD5L, IL15RA, AZU1, GDF2, GNAQ, RBP4, MAP3K14, RECK, EGR2, AGRP, SOX4, TH, TNK1, LRRC32, GCG, CELA1, IL22, DYSF, CFB, PRKACB, MEX3A, PGK1, HS6ST1, PTCH2, TEC, NFYB, APOE, PPID, FLT1, CD99, LGI1, GATA2, CASP8, RHOQ, CUL7, TGFB1, PRKG1, STRN, NPS, LYN, PNPT1, GRAP, PLCD1, PSEN1, CHUK, CNTF, PURA, STARD3, PPP1R15A, FOSL2, GAB3, PTAFR, CDK5R1, HSPG2, B4GALNT1, SIRT3, THRB, TOPBP1, IL24, HIF1A, IL2RG, NFYA, ORMDL3, GPD1, CDK9, SIRT1, MAPK9, IL32, WDTC1, WRN, POLR2A, EIF2AK3, FA2H, EIF4E, GHRL, FADD, TLE1, PRKCA, CLEC4E, GNAI3, SELPLG, WDR5, MCAM, EHMT2, TADA3, OGT, IL25, MMP1, RBL1, NELFB, UCN, CLCA2, NUMB, DNAJB6, SCN1B, ROR1, NPSR1, GATA6, CDK5R2, RASSF6, NFE2, PSMB11, GLIS2, TRAF3IP2, PTGER4, IFNAR1, N4BP1, GAD1, FAAH, NR4A1, ARHGEF11, FGF18, SLC6A3, TGM2, MST1, IFNLR1, MAPK3, FGF8, PAK4, NME3, GPS1, PLCL1, RGS10, CFLAR, SUMO2, PITX2, S1PR2, ADORA1, NEK2, PPP1R1B, TTC39B, LAT, PTBP3, CAVIN1, MED16, PREB, MAPK12, F2RL1, MAX, GPER1, HOXA9, SREBF1, RAB11FIP3, NAALADL2, PRKAR2A, CEBPG, HTR7, PRKAA2, SOAT1, DIRAS3, SCUBE3, QKI, NKX2-1, STAT3, TCOF1, TP63, TSHZ3, SNTB1, FGF19, MAPK1, IGF1, ASCL2, GPHB5, MET, VAV2, HTRA1, BCL6, FGF4, F2, SOX9, POR, PRRX1, SLC1A1, CYP19A1, GRB10, NGF, IFNK, ACTA2, SLC12A6, NFATC3, SMARCA2, RND3, LCN2, SHANK3, JUNB, ERG, ATF1, PTGER1, IFI16, IFI30, MAP2K2, SMARCB1, SOAT2, DRD2, AGTRAP, HLA-A, MAP3K8, CREBBP, RET, TGFB3, IRF5, TEX11, GNA12, ANXA2, KDR, F3, FN1, NOTCH1, PPP1CA, CLDN1, ANTXR2, CTNNB1, MEN1, TSC2, BTNL2, TFPI2, SPI1, NQO2, TLR9, GCLC, PLA2G2D, GADD45G, HGS, CX3CR1, MAPK8IP1, VEGFA, RNF20, MYZAP, CSF2, PAX4, HMGA1, FGFR3, IL1B, JUN, PPARGC1B, SAFB2, NTRK1, NUP107, IL10RA, DIO2, NSD3, KITLG, MAPK8IP2, CCR2, KDM3A, CD28, ESR1, M6PR, DEPTOR, CARTPT, HOXA1, EGF, IL2, ADAM10, AP1M1, NR1H3, EZH2, MAPK13, MRTFA, NAB2, ZBTB7A, PRKCB, BIRC2, LTB, F2R, TRA2B, RARG, PDGFB, ID3, CLTC, BIRC5, ZDHHC2, NKX3-1, ELL, CAMP, NLRP12, CD3E, VLDLR, SPRY2, SOX10, LIPG, LCK, NPVF, YIPF6, DEF6, PLA2R1, TFCP2, FAS, KCNIP3, SNAI2, MYOG, PRKAR2B, FYN, IRF8, ZBTB48, ZNF395, OSMR, HNRNPAB
